Paper: PMC8003471
Gene lists read by software from the paper's tables and supplementary files (Rummagene). Names were converted to human gene symbols, whatever the organism studied; row order is not kept.

Column: ijms-22-03151.nxml--Primary_Targets
Caption: Table 1 (lncRNA) and Table 2 (miR). Excerpts of these Tables are reported in **Table 3**  ncRNA which functionally interact with EC diagnostic and prognostic genesCTNNB1 (β catenin)FBXW7L1CAMPIK3CAPIK3R1PTENTP53ARID1A, KRAS, MLH1, MLH2, MLH6, PMS2, POLE, PPP2R1A
Genes (36): TRIP6, RBM10, LEFTY2, TET1, VEGFA, MARCHF7, RORA, SOX17, IRAG1, TCEAL7, MAOB, PTEN, TJP1, EZH2, ZEB1, HOXA10, ADD2, CADM2, KDM5B, CDC25A, TIMP2, HOXB3, FGF2, FOXA2, HMGA2, FOXC1, AGTR1, MTA1, CCND1, TPX2, SMAD4, LATS2, HDAC6, E2F3, DUSP6, WNT3A

Column: ijms-22-03151.nxml--Gene_TGCA_PORTEC4a_Classifications
Genes (6): TP53, PTEN, L1CAM, PIK3CA, FBXW7, PIK3R1
